Paper: PMC6536592
Gene lists read by software from the paper's tables and supplementary files (Rummagene). Names were converted to human gene symbols, whatever the organism studied; row order is not kept.

Column: Table_1.xlsx-Table_1-Supplementary_Table_1_Gene_list_with_coverage
Caption: Analysis was restricted to 620 genes previously implicated in epilepsy (**Supplementary Table 1**)  Click here for additional data file
Genes (618): AARS1, ABCC2, ABCC8, ACADS, ACO2, ACOX1, ACSF3, ACTB, ACY1, ADGRG1, ADK, ADSL, AFG2A, AFG3L2, AGA, AGL, AGTR2, AHI1, AKT3, ALDH4A1, ALDH5A1, ALDH7A1, ALG1, ALG11, ALG12, ALG13, ALG2, ALG3, ALG6, ALG8, ALG9, ALPL, AMT, ANKRD11, AP3B2, APTX, ARFGEF2, ARHGEF15, ARHGEF9, ARID1B, ARL13B, ARSA, ARSB, ARV1, ARX, ASAH1, ASH1L, ASPA, ASPM, ASXL3, ATAD1, ATIC, ATN1, ATP1A2, ATP1A3, ATP2A2, ATP5F1A, ATP6AP2, ATP6V0A2, ATP6V1A, ATP7A, ATPAF2, ATR, ATRX, AUH, B4GALT1, BCKDHA, BCKDHB, BCKDK, BCL11A, BCS1L, BMP4, BRAT1, BTD, C12orf57, CACNA1A, CACNA1D, CACNA1E, CACNB4, CACNG2, CAD, CAMK2A, CAMK2B, CASK, CASR, CBL, CC2D2A, CCDC88C, CDC42, CDK5RAP2, CDKL5, CDON, CEP152, CEP290, CERT1, CHD2, CHRNA2, CHRNA4, CHRNA7, CHRNB2, CLCN2, CLCN4, CLCNKA, CLCNKB, CLN3, CLN5, CLN6, CLN8, CNKSR2, CNPY3, CNTN2, CNTNAP2, COG1, COG4, COG5, COG6, COG7, COG8, COL18A1, COL4A1, COL4A2, COQ2, COQ6, COQ8A, COQ9, COX10, COX15, COX6B1, CPA6, CPAP, CPLX1, CPT1A, CPT2, CSTB, CTSA, CTSD, CTSF, CUL4B, CUX2, CYB5R3, CYFIP2, D2HGDH, DBT, DCX, DDC, DDOST, DDX3X, DENND5A, DEPDC5, DHCR24, DHCR7, DHDDS, DHFR, DHX30, DIAPH1, DLD, DNAJC5, DNAJC6, DNM1, DOCK7, DOLK, DPAGT1, DPF2, DPM1, DPM3, DPYD, DPYS, DYNC1H1, DYRK1A, EEF1A2, EFHC1, EFHC2, EHMT1, EIF2B1, EIF2B2, EIF2B3, EIF2B4, EIF2B5, EMX2, EPM2A, ETFA, ETFB, ETFDH, FARS2, FBXO11, FGD1, FGF12, FGF13, FGF8, FH, FIG4, FKRP, FKTN, FLNA, FOLR1, FOXG1, FOXH1, FOXRED1, FRRS1L, FUCA1, GABBR1, GABBR2, GABRA1, GABRA6, GABRB1, GABRB2, GABRB3, GABRD, GABRG1, GABRG2, GALC, GALNS, GAMT, GATM, GBA1, GCDH, GCH1, GCK, GCSH, GFAP, GFM1, GJC2, GK, GLB1, GLDC, GLI2, GLI3, GLRA1, GLRB, GLUD1, GLUL, GLYCTK, GNAO1, GNAQ, GNB1, GNE, GNPTAB, GNPTG, GNS, GOSR2, GPC3, GPHN, GPSM2, GRIA3, GRIN1, GRIN2A, GRIN2B, GRIN2D, GRN, GUSB, HCN1, HERC2, HEXA, HEXB, HGSNAT, HNRNPH2, HNRNPU, HPD, HRAS, HSD17B10, HSD17B4, HUWE1, HYAL1, IDH2, IDS, IDUA, IER3IP1, IL27RA, INPP5E, IQSEC2, ITPA, JRK, KANSL1, KCNA1, KCNA2, KCNA4, KCNAB1, KCNAB2, KCNB1, KCNC1, KCND2, KCNE2, KCNH1, KCNH2, KCNJ1, KCNJ10, KCNJ11, KCNMA1, KCNQ2, KCNQ3, KCNQ5, KCNT1, KCNV1, KCNV2, KCTD7, KDM5C, KDM6A, KIF5C, KIFBP, KMT2C, KMT2D, KMT5B, KPNA7, KRAS, L2HGDH, LAMA2, LBR, LGI1, LIAS, LIG4, LMNB2, LRPPRC, MANBA, MAP2K1, MAP2K2, MAPK10, MBD5, MBOAT7, MCCC1, MCCC2, MCOLN1, MCPH1, MDH2, ME2, MECP2, MED12, MED17, MED23, MEF2C, MFSD8, MGAT2, MGME1, MLC1, MMACHC, MMADHC, MOCS1, MOCS2, MOGS, MPC1, MPDU1, MPI, MRAP, MRPS22, MTHFR, MTO1, MTR, MTRFR, MTRR, NAA15, NACC1, NAGLU, NARS2, NDE1, NDST1, NDUFA1, NDUFA2, NDUFA8, NDUFAF3, NDUFAF6, NDUFB8, NDUFS1, NDUFS3, NDUFS4, NDUFS7, NDUFS8, NDUFV1, NECAP1, NEU1, NEXMIF, NF1, NGLY1, NHLRC1, NIPA2, NIPBL, NNT, NODAL, NOTCH3, NPC1, NPC2, NPHP1, NPRL2, NPRL3, NRAS, NRXN1, NSDHL, NTRK2, NUBPL, OCLN, OFD1, OPA1, OPHN1, OTC, OTUD6B, PACS1, PACS2, PAFAH1B1, PAK3, PANK2, PARS2, PAX6, PC, PCCB, PCDH12, PCDH19, PDHA1, PDHX, PDSS1, PDSS2, PEX1, PEX10, PEX12, PEX13, PEX14, PEX16, PEX19, PEX2, PEX26, PEX3, PEX5, PEX6, PEX7, PGK1, PGM1, PHF6, PHGDH, PIGA, PIGC, PIGG, PIGH, PIGM, PIGN, PIGO, PIGP, PIGT, PIGV, PIK3CA, PIK3R2, PLAA, PLCB1, PLP1, PLPBP, PMM2, PNKP, PNPO, POLG, POMGNT1, POMT1, POMT2, PPP3CA, PPT1, PQBP1, PRICKLE1, PRICKLE2, PRIMA1, PRODH, PRRT2, PSAP, PSAT1, PSEN1, PSPH, PTCH1, PTEN, PTH, PTPN11, PURA, QDPR, RAB11A, RAB11B, RAB39B, RAB3GAP1, RAC1, RAF1, RAI1, RARS2, RBFOX1, RBSN, RELN, RFT1, RHOBTB2, RMND1, RNASEH2A, RNASEH2B, RNASEH2C, RNASET2, RORA, RPGRIP1L, RRM2B, RTTN, SACS, SAMHD1, SCARB2, SCN1A, SCN1B, SCN2A, SCN3A, SCN5A, SCN8A, SCO2, SDHA, SERPINI1, SETBP1, SGCE, SGSH, SHANK3, SHH, SHOC2, SIK1, SIX3, SLC11A1, SLC12A5, SLC13A5, SLC16A2, SLC17A5, SLC19A3, SLC1A2, SLC1A3, SLC25A12, SLC25A13, SLC25A15, SLC25A19, SLC25A20, SLC25A22, SLC2A1, SLC2A3, SLC35A1, SLC35A2, SLC35A3, SLC35C1, SLC45A1, SLC46A1, SLC4A10, SLC6A1, SLC6A4, SLC6A5, SLC6A8, SLC9A6, SMARCA1, SMARCA2, SMC1A, SMC3, SMPD1, SMS, SNAP25, SNIP1, SNX27, SOS1, SPG7, SPRED1, SPTAN1, SRD5A3, SRPX2, ST3GAL3, ST3GAL5, STAMBP, STIL, STRADA, STX1B, STXBP1, SUCLA2, SUMF1, SUOX, SURF1, SYN1, SYNGAP1, SYNJ1, SYP, SZT2, TACO1, TBC1D24, TBC1D7, TBCD, TBCK, TBX1, TCF4, TDP2, TGIF1, TK2, TMEM165, TMEM67, TMEM70, TMTC3, TPK1, TPP1, TRAK1, TREX1, TRPM6, TSC1, TSC2, TSEN2, TSEN34, TSEN54, TUBA1A, TUBA8, TUBB, TUBB2A, TUBB2B, TUBB3, TUBG1, TUSC3, UBA5, UBE3A, UCHL1, UCN, VANGL1, VARS2, VDAC1, VPS13A, VPS13B, VRK1, WDR26, WDR45, WDR62, WNK1, WWOX, YWHAG, ZEB2, ZIC2, ZSWIM6
